Source: Rummagene, which extracts columns of genes from supplementary tables. Genes are given as human symbols even where the study used another organism, and not in the table's order.

Genes (1219): CBARP, PALM, ATF7, ARHGEF6, PARD6A, PCBP2, ARL6IP4, AK2, RAP1GDS1, NIPBL, PRKAA1, EME2, DENND2D, CREM, ORC3, ZNF598, PLIN3, TXNRD1, FBLN1, MTA3, CCM2, ATF7IP, GLYR1, SLK, ADAM15, MYO18A, ASTN2, MAPT, PRPF38A, FTSJ1, BCL7A, PFKFB2, PUM2, RASSF5, SBNO1, EPB41L3, MOB4, HNRNPDL, GPS1, C2CD2, SCEL, NEK2, SLAMF6, ANKRD26, ATP2B4, GRAMD2B, VPS36, PSIP1, PHF14, NFYC, PDLIM7, FNIP1, TTYH3, SHTN1, UCHL5, STAU1, SLC11A2, STAG2, RPP14, SLC12A6, HK1, TRERF1, YLPM1, SP3, DMD, MAP3K20, ACSL6, UAP1, MRPL43, CD247, MYLK, MAP3K6, ALDH18A1, ITPA, CLTA, GNB5, FERMT2, RAPH1, GSPT1, CEP170, RPS6KB1, RUSC1, SORBS2, PML, NDRG2, RBM45, ADD2, TCF3, HTATIP2, SLMAP, ESYT1, U2AF1, PALLD, PCYT1B, CRMP1, ZNF655, PRRC2C, NELFCD, LDB3, BCAT2, MYCBP2, RBMS1, TUSC3, EPHA7, SPP1, ATP13A2, SYNM, DCTN2, PLEKHH3, SYNE1, GSE1, TSC2, PPP1R8, PTMA, ATRX, LTBP4, USP19, PPP1R12A, FGFR1, PRKG1, PPP1R7, SHC1, TFCP2, SLBP, DIDO1, RUFY2, NFIX, PRXL2B, TRIP10, SNRNP70, FGFR4, ATRN, MCRS1, TNNT2, GRIPAP1, COL14A1, PPP2R5C, APP, ARAP1, CPLANE1, SDCBP, BSDC1, USP15, DLG2, EMC1, ITGA7, MAPK8, TNC, BPTF, KAT7, SPEG, EIF4G2, TCF4, CSDE1, SMARCA2, CNTNAP2, HSPH1, B4GALT1, VPS29, PDE4A, SPAG11B, RPRD2, ABL1, TOP2B, ERGIC1, NR2C2, HNRNPH3, RIPK2, LAP3, UBAP2L, DNAJC21, SUPT5H, VDAC3, ASPH, TRAPPC6A, REPS1, PTK2, SYNRG, ZRANB2, HNRNPA1, PLEKHA5, BUB3, TPI1, FGFR1OP2, PFN2, EIF4G3, MYH11, ITSN1, LARP4, SYNJ1, CTBP1, MAX, AARSD1, RET, EPB41, USP28, ACADVL, COPS9, CAMK2A, ZC3H14, CADPS2, UNC45A, TINAGL1, RGS10, MTA1, DIS3, PXN, IBTK, AKAP7, DPYSL3, CAMKK2, TMEM126B, STRN3, RHOT1, RRBP1, GLS, TFPI, BRD8, NMT1, POSTN, PXK, CD74, SNAP25, KIF21A, CARS1, CSNK1D, CC2D1B, DOCK9, SCYL1, CD1E, BICD1, KHK, ITGB1, SGCD, ANO6, RAP1GAP, PTPN6, CEP43, FMNL3, WDR7, HNRNPAB, PHLDB1, SPMIP6, TBC1D15, NFATC2, CEP152, MBD4, FCER2, HAGH, SIMC1, ARK2N, NCLN, PICALM, FNBP1, UPF1, DTX2, PAEP, EIF4A2, CIZ1, CLIC5, SPATA20, BCAS3, HNRNPR, RAB6A, HP1BP3, TLK1, LAMA3, SLC8A1, PHLDB2, SEZ6L2, FLNA, APBB2, MEF2A, CSPG5, FBN2, MRPS11, RUFY3, PCNP, ZC3HAV1, POLR1G, ARID4B, CAV1, MAP3K7, NCOR2, PPP1R9A, XRN1, SPATS2L, AFF2, ZNF207, ANLN, CMTM5, MACROH2A1, MASP2, CRTC3, KIF1A, SYNPO2, OGT, PHF19, KLC1, ILF3, ATP6V0A1, RPS6KA1, PCDH7, DENND4C, HEPACAM, HDAC9, TRAPPC9, CDC42BPA, RBM8A, PACSIN2, XAF1, AAAS, MYD88, PSMA7, LAMP2, AP2M1, PGM1, URGCP, KTN1, OSBPL9, VAPA, PREX1, HNRNPK, PPP3CA, CAV2, ARHGEF40, MYC, ASAP2, DMTN, SLC4A7, DDX54, PPA2, RALY, KAT6B, MYO9A, ANKHD1, ANK2, ATP5MF, RAB28, CTDP1, TNXB, PTK2B, PAN3, EML3, G3BP2, HDGFL2, ATAT1, CCL14, APTX, PAIP1, ARL6, LSM14B, IKZF1, GANAB, DMPK, PUM1, MT1G, CCNY, OXR1, FN1, MELTF, PTPRD, SLC44A2, EIF2B4, CPSF7, INF2, CPS1, KRT80, KIF2A, PHF21A, BCL7C, OCIAD1, RPN2, FAM117B, SFXN4, SPTAN1, NCK1, PATZ1, YWHAB, LIMA1, CDK12, HLA-C, LDHA, CNP, SRPK2, GPD2, HLA-DRB1, CRBN, SRGAP1, TOR3A, SIRPA, NDRG3, HSPA8, PSMD4, CLEC16A, FBXO44, CUL4B, CTIF, CAPZB, GATM, DCD, CDKAL1, CAMK2G, DCX, ZNF444, ARFGAP1, TCF12, EPS8L3, DFFA, LCORL, NUP98, MBD1, TAF12, CLIP2, STX5, CCDC50, ZNF618, STAT3, PTK7, MED22, HLA-A, RBM4, MTUS1, HNRNPM, PPP2R1B, PDLIM3, PLCG1, FYN, RTN3, NABP2, LMO7, ARRB1, RAVER1, VCF2, CORO6, PRKCSH, CD163, TP53BP2, TWF1, DIAPH1, MAPK14, CLSTN1, OAT, GIT1, GPM6B, MATN2, HNRNPU, NISCH, STARD3NL, HNRNPC, ATP8A1, ALG13, NUDT4, FGA, FAM221A, SIGIRR, AKNA, CYB5A, DNMT1, PYM1, PRC1, SYTL2, TAL1, COPS7B, EML2, PRMT2IP, PDHA1, CAST, ADPGK, IGF2BP2, TMEM40, TTC39A, PLEKHA4, HEXD, VGLL4, WDR4, PLEKHA1, SYNE3, CPT1B, ERC1, IST1, LYN, RUNX1, LIN54, NUSAP1, SLC26A6, L1CAM, CDK13, NUB1, AMBRA1, TRIOBP, NFIA, ARID1B, KCNMA1, PRKACA, ZMYM3, ARPP19, POLR1D, STEAP3, UBQLN1, ADD1, LSR, PLRG1, PLEKHB1, NSUN2, RBM23, RBPMS, WDR62, TAX1BP1, CBFA2T2, CD46, DCAF11, ACTL6A, STRADA, OSBPL1A, SEC14L1, ULK3, CLASP1, SYNGAP1, C19orf33, MASTL, NDRG4, APLP1, NGEF, TNRC6B, MYH10, SHPRH, KALRN, SORBS3, CSTPP1, LILRB4, BCLAF1, CBFA2T3, PLOD2, PPFIA2, ESYT2, NCOA7, PPP3CC, CDV3, CIT, PCMT1, PKN1, SCRIB, UNKL, DBN1, TIAL1, XRCC4, RBMS3, TAOK2, MARK4, ABR, ADK, FSAF1, SCG5, SGIP1, EXOC1, RBBP6, DLGAP1, SHANK2, COQ8A, ACLY, ARFIP1, ITM2A, CASP8, PSAP, HLA-B, IGSF3, SBF1, MIER1, ZZEF1, NOLC1, KLC3, BCAT1, NDUFV3, KIAA2013, PPHLN1, ADAM22, GOPC, NSFL1C, MYOF, SON, MBP, CDC42, DHX30, MOCS2, CCDC43, ING4, HNRNPD, DLG3, RIMS1, TBC1D4, CYP11B1, OPA3, MLPH, ATL2, DTNA, ATG16L1, MYH9, LTBP3, TCF7, RASAL1, MYH7B, MYO1C, ARMC6, ACOT7, TPD52L1, GSN, PPFIBP1, BACC1, BCCIP, ECM1, VCL, FRYL, NEXN, RBBP5, RTN1, JPT1, ATG2A, SIRT2, PPM1M, MAP7, MALT1, NFIC, STAU2, TPM2, ABLIM3, ANAPC7, NCAM1, MYL5, KCNAB2, RPL11, EIF4H, RNF213, PRPF40A, TES, TLE3, NUMA1, ERCC1, TTC8, SH3GLB2, IFT122, ARHGAP25, CHD1, DCAF10, GPATCH2, SUGT1, ECHDC1, ENSA, DDHD1, PABPC4, AMOTL2, USP48, FKBP8, SLCO3A1, CCDC88B, LIMS2, MASP1, TGOLN2, MACF1, LRBA, SVIL, MTF2, COPA, MAP7D1, DGKZ, AGAP2, MARF1, SPACA9, DNM1L, ASGR2, ERAP1, ACBD5, HMGA1, ARHGAP17, IRAG1, METTL9, CNGB1, ACP1, CNEP1R1, DNAJA3, KIF23, NCKIPSD, IDH3B, DYSF, BAIAP2, RIC8B, CNPY3, SPINT1, KLHL7, UBA3, PRG4, MPDZ, BIN1, SEMA4D, SORBS1, NRCAM, PIP5K1A, CHTF18, MAP2K7, VIP, LNPEP, PKM, TRIM33, NFATC1, CDK9, AGTRAP, LIMCH1, TNFAIP8, SYPL1, TGIF1, FXR1, ESRP1, COL6A2, PLCB1, IRF2BP2, CENPN, NDUFAF3, PRKACB, PLCD1, GMEB1, IKZF2, IFT54, PALM2AKAP2, MAP4K4, U2SURP, SCG3, MCFD2, TNK2, LPIN3, ENDOV, CRK, MRPL22, PHF1, XAGE1A, PRRC2B, KIF13A, ASB9, CBFB, FMNL1, BRCC3, BICD2, DOCK7, LARP1B, CECR2, CNBP, MAP4K3, XIRP2, SRGAP3, ADD3, MCC, USF2, GFM2, HNRNPA3, MADD, GIGYF2, BSG, RNF207, P4HA1, NFKB2, LARP1, EHMT2, ITGAL, GABPB1, DTNB, SLC4A4, TLK2, HAX1, SIRPB1, VPS28, ACOX1, PNKD, TSTD1, A1BG, SMAP1, AP3D1, TMPO, ITIH4, AHNAK2, PEG10, PRKCB, TAF9, UBE2F, ZNF185, MPZL1, SERPINE2, SCUBE2, MAP2K3, KIF21B, MYL1, OPTN, MSTO1, DAZAP2, CAMSAP3, TUFT1, MTMR14, MATR3, MED12L, SMPD4, LTBP1, CPSF4, CDC25B, FGF2, MITF, STX16, FAM219A, PSD4, MYBPC1, DNAJB6, TCOF1, CAP1, NSD2, VCAN, ELN, RANGRF, GNAS, MSI2, ARHGEF7, VRK3, CPZ, CENPV, SF1, P4HA2, CLCN3, HBS1L, LRRFIP2, TH, DAB2, FIP1L1, RBBP4, MAU2, CAMSAP2, FMN1, PKLR, HMGA2, EOMES, DNM3, FER, VPS13C, SYNPO, TJP1, RANBP3, MKNK1, HDAC7, GAPVD1, PALS1, MTCL1, ABLIM1, UNG, EZH2, SYNPO2L, CCDC77, LIMS1, YIF1B, PRMT1, PPP3CB, CENPO, PLAUR, ATP10B, RBBP7, LIMK2, CNOT1, YAP1, GUK1, MAP2, PBRM1, CELF1, PTPN11, CTNND1, RAP1GAP2, KIF1B, USP5, ASH2L, SMARCC2, SYK, MON2, MRPL47, RALGAPB, GAREM1, MAP4, BRD7, MYO6, KDM5C, MON1A, SP110, CR2, DYNC1I2, ATP2B2, MAG, POLDIP3, ARHGEF12, PTBP3, PDE1A, GBA1, MRNIP, USO1, MTX1, TPM1, FBLN2, NSD3, API5, AFDN, ADAM12, USP16, PHF8, PDPK1, COMT, IQSEC2, OLA1, FHIP1B, ODF2, NRP2, NID2, FBXO38, UGP2, LEF1, PRPF4, FAM135A, PREPL, NXT2, RTN4, FGG, BRPF1, TASOR, PHACTR4, PCM1, HMGN3, ACIN1, SPAG9, PDE4D, SH3KBP1, CAMK2D, DNAH12, DBNL, AP1B1, BAX, TTN, KAZN, KIF20B, CRTC1, SPTBN1, MYO5A, RIC8A, CLTB, MBNL1, IKBIP, LMNA, KDM1A, RFXANK, TEPSIN, TPD52, ZNF326, ITGAV, KIAA1328, PSRC1, KRAS, PAX8, HM13, RABGAP1, ATE1, C2CD5, CC2D1A, PTOV1, DLG1, PRKRA, RAB34, PTPRE, CDK18, CABYR, QKI, DENND1A, SRSF10, DOK3, SMARCB1, ACOT9, NPTN, TENT4B, GNAO1, RASSF1, ZDHHC20, PHF20L1, CCNT2, NFX1, SIK3, SQSTM1, ARMC10, BCL2L11, PRPF31, HNRNPA2B1, CDC50A, EIF4G1, ITGA6, CRYBA1, NAXD, MCM10, KIAA1958, SAP130, DUT, WAC, BRD1, ABLIM2, SCAMP3, ADGRG2, DHX9, LDAH, PON2, SLC3A2, AMPD2, IRF4, TREML1, C3orf38, PTPN13, ATP2B3, MARVELD3, MFF, RUNDC3A, CDKN2A, ANKS1B, RREB1, ZFYVE19, STK11, PINX1, ZC3H18, TRIM46, PATL1, CARD8, FOXJ3, FHL1, ARHGAP12, DPP9, ENO1, ATP11C, FLAD1, MPP1, GP2, PHRF1, CEP128, NCDN, FAU, BRSK2, GABBR1, SKAP1, EGF, MPRIP, OGDHL, OBSCN, DST, DDX42, MECP2, EPB41L5, MAP4K1, PDLIM5, ESRRA, PKP4, ERI3, DNM2, NEK4, DEK, UBR2, RELCH, RCC1, NEBL, ATXN7, PITPNC1, NFAT5, BCL11A, PPP1R12B, MYL6, SMTN, PLEC, PSMA4, LYPLAL1, RIPOR2, PARD3, TPM3, FUBP1, HNRNPUL1, ACTN1, CAMK2B, ISYNA1, AP2A2, GH2, PTBP2, MAPRE3, ADAR, DIAPH3, AP1M2, KNG1, SMARCA1, RAB3IL1, PEX5, PYCARD, GYG2, HUWE1, ZZZ3, CRB3, OSBPL6, NFASC, ATP2A3, MYH14, ELP3, PDE4DIP, LOXHD1, DAGLB, PISD, MYO1B, MKI67, IGFLR1, BLOC1S1, DNM1, ARMC8, STXBP1, CHTF8, MYOM1, EXOC7, ATP2A2, UBTF, LSM14A, ZC3H13, TUBA8, PSG4, RBM39, AMER2, HELLS, AIMP1, NT5C3A, NECTIN2, BBC3, CTNNA2, SEC16A, SUN1, DYNC2LI1, RABGAP1L, CALU, CSNK1G3, CYFIP1, SYN2, NASP, AFAP1L2, WDR47, DNAJA4, ZNF462, VPS13A, DNMT3A, MIER3, PROM1, ANKRD44, NAA50, MXRA7, ENAH, CTTN, SUPT6H, ZFP64, EPB41L1, GLI2, HMGCR, MLIP, NRXN3, MAT2B, WDR26, CLIP1, CNKSR2, CLINT1, YBX3, SLC39A11, SRSF11, PHF6, ELP5, BTF3, SECISBP2L, TSC22D3, BCL11B, PPP1R12C, PPM1B, ELAC2, IMMT, FLNB, CCT3, VPS39, CADPS, BCAS1, PPIL2, NOP2, PITPNB, NPM1, IZUMO4, PTPA, SLC25A3, GPALPP1, TSC22D1, KANK2, SET, GOLM2, MCMBP, ADCYAP1R1, COPS2, LRRFIP1, PES1, SPTB, TPM4, AKAP12, ANGEL2, CLTC, FLNC, GFRA1, ITGB4, WLS, NRXN2, ANKRD28, NTRK2, NECTIN1, ELF2, ANKFY1, HCK, CSN1S1, DDX17, XBP1, HAUS8, G6PD, PAK4
Column: mmc3.xlsx-S2-Leading_gene; mmc3.xlsx-S2-Gene_group
Caption: Supplemental Table S2

Paper: PMC9718969
